Paper: PMC9901571
Gene lists read by software from the paper's tables and supplementary files (Rummagene). Names were converted to human gene symbols, whatever the organism studied; row order is not kept.

Column: fcad011.nxml--Protein
Caption: IL-8, CXCL10, CXCL11, CXCL1, CXCL9, TNFRSF9, TNFSF14, sCD8a, CCL4, MCP-2, CCL23, IL-18 and CCL19 (**Table 2**)  Sixteen proteins were significant different between Healthy Controls, PMS and RRMS in both discovery and replication cohort (ANOVA q < 0.01)CCL3IL-12BCD5IL8CXCL10CXCL11CXCL1CXCL9TNFRSF9TNFSF14CD8ACCL4MCP-2CCL23IL18CCL19
Genes (16): CCL19, CCL23, CCL3, CCL4, CCL8, CD5, CD8A, CXCL1, CXCL10, CXCL11, CXCL8, CXCL9, IL12B, IL18, TNFRSF9, TNFSF14
